Paper: PMC11576447
Gene lists read by software from the paper's tables and supplementary files (Rummagene). Names were converted to human gene symbols, whatever the organism studied; row order is not kept.

Column: fimmu-15-1489649.nxml-Table_1-Target
Genes (6): PROM1 MUC1 MET GPC3 KLRK1 AFP
